Gene lists read by software from the paper's tables and supplementary files (Rummagene). Names were converted to human gene symbols, whatever the organism studied; row order is not kept.

Genes (17): ACSL4, BAX, BCL2, BPNT1, GAPDH, GPX4, GSDMD, HAVCR1, LCN2, MT-CO2, NCOA4, PKNOX1, PTBP1, RAPGEF3, RIPK1, RIPK3, STING1
Column: ADVS-11-2400305-s001.docx-4-Antibody

Paper: PMC11434033
